Paper: PMC12474747
Gene lists read by software from the paper's tables and supplementary files (Rummagene). Names were converted to human gene symbols, whatever the organism studied; row order is not kept.

Column: 12672_2025_3445_MOESM7_ESM.docx-0-genes
Genes (128): ACTA2 AIF1 AZGP1 BANK1 BATF BMX C1QA C1QB C1QC CALD1 CCL4 CCL4L2 CCL5 CCR7 CD37 CD3D CD3E CD40LG CD74 CD79A CD83 CD8A CD8B CFD CLCA1 CLDN3 CLDN4 CLDN5 CLU COL1A1 COL1A2 COL3A1 CPA3 CST7 CTSW CXCL14 CXCL8 DCN ELF3 EPCAM FABP1 FCER1G FCGBP FYB1 GATA2 GDF15 GNLY GPX2 GZMA GZMB GZMH GZMK HDC HLA-DPA1 HLA-DPB1 HLA-DQA1 HLA-DQB1 HLA-DRA HLA-DRB1 HLA-DRB5 HPGD HPGDS HSPG2 ICOS IGFBP5 IGFBP7 IL1B IL32 IL33R IL7R IRAG2 ITLN1 JCHAIN KCNA5 KIT KLF5 KLK1 KLRB1 KLRD1 KRT18 KRT19 KRT8 LCN2 LDHB LGALS4 LTB LTC4S LUM MGP MS4A1 MS4A2 MUC2 MYL9 NKG7 PHGR1 PIGR PLAUR PLVAP PRF1 PRPSAP2 PSTPIP2 RAMP2 RASSF6 REG4 RETNLB RGS13 S100A8 S100A9 SARAF SERPINA11 SH2D6 SPARC SPINK4 SPOCK2 SRGN TAGLN TCL1A TPSAB1 TPSB2 TPSD1 TRPM5 TUBB1 TYROBP VPREB3 VWA5A VWF WFDC2 ZG16

Column: 12672_2025_3445_MOESM8_ESM.docx-0-Lasso
Genes (16): ACAT1 CBX4 CCNB1IP1 CPT1A GALNT12 GALNT6 HECW1 KAT2B MYC NEDD4L OTUB2 PDZRN4 PSMD14 RNF24 RNF43 UBE2C

Column: 12672_2025_3445_MOESM8_ESM.docx-0-RF
Genes (6): CCNB1IP1 GALNT6 NEDD4L PSMD14 RNF125 UBE2C

Column: 12672_2025_3445_MOESM8_ESM.docx-0-SVM-REF
Genes (35): ACAT1 ADRM1 CAMK2A CBX4 CCNB1IP1 CPT1A DPM1 DUSP2 GALNT12 GALNT6 HECW1 KAT2B MGAT5 MYC NEDD4L OTUB2 PDZRN4 PELI2 PJA2 PRKACB PRMT3 PRMT5 PSMD14 RFPL2 RNF125 RNF24 RNF43 SMYD3 SUV39H1 TRIM28 TRIM58 UBE2C UBE2S UCHL3 ZNF280A
